Paper: PMC12167507
Source: Rummagene, which extracts columns of genes from supplementary tables. Genes are given as human symbols even where the study used another organism, and not in the table's order.

Column: PRP2-13-e70135-s003.xlsx-Hoja1-Table_S1_SNPs_and_Genes_reported_in_PharmGKB_related_to_the_metabolism_of_anti-tuberculosis_drugs
Genes (20): ABCC2, AGBL4, ASTN2, BACH1, CUX2, CYP27B1, CYP2C19, GSTM1, GSTP1, GSTT1, MAFK, METTL14, METTL3, NOS2, NR1I2, RIPOR2, SLCO1B1, TNF, VDR, XPO1
